Paper: PMC12404762
Gene lists read by software from the paper's tables and supplementary files (Rummagene). Names were converted to human gene symbols, whatever the organism studied; row order is not kept.

Column: jci-135-193413-s143.pdf-2-ITGAE
Genes (12): CD69, CTLA4, CX3CR1, EOMES, FOXP3, GZMH, IL17A, KLRB1, NCAM1, PDCD1, RORC, ZNF684

Column: jci-135-193413-s145.xlsx-1A-Unnamed_6; jci-135-193413-s145.xlsx-S1A-Unnamed_6
Genes (324): A2M, ACSL4, ACTA2, ADGRL4, ADIRF, AEBP1, AFF3, AIF1, ANK3, ANXA1, AOAH, APOC1, APOD, APOE, APP, AREG, ARHGAP24, BACH2, BANK1, BATF, BCL11A, BICC1, BNC2, C1QA, C1QB, C1QC, C1R, C1S, CACNA1C, CADPS, CALCRL, CALD1, CAMK4, CCDC102B, CCL18, CCL20, CCL22, CCL3, CCL3L1, CCL4, CCL4L2, CCL5, CD14, CD19, CD2, CD24, CD247, CD37, CD3D, CD3E, CD40LG, CD68, CD7, CD72, CD74, CD79A, CD79B, CD83, CD8A, CD8B, CEBPD, CFD, CLEC3B, CLIC3, CLNK, CLU, COL15A1, COL18A1, COL19A1, COL1A1, COL1A2, COL3A1, COL4A1, COL4A2, COL5A2, COL6A1, COL6A2, COL6A3, COXFA4L2, COXFA4L3, CPA3, CPVL, CSF2, CSF2RA, CST3, CST7, CTLA4, CTSB, CTSD, CTSG, CTSL, CTSW, CX3CR1, CXCL13, CXCL14, CXCL2, CXCL8, CXCR3, CXCR4, DCN, DLC1, EBI3, EGFL7, EPSTI1, FAAH2, FBLN1, FCER1G, FCER2, FCGR3A, FCHSD2, FCRL1, FGFBP2, FLT3LG, FOS, FOXP3, FSCN1, FTH1, FTL, G0S2, GATA2, GIMAP4, GIMAP7, GLIS3, GNG7, GNLY, GPC6, GSN, GSTP1, GZMA, GZMB, GZMH, GZMK, GZMM, HCST, HDC, HLA-DPA1, HLA-DPB1, HLA-DQA1, HLA-DQB1, HLA-DRA, HLA-DRB1, HLA-DRB5, HOPX, HPGD, HPGDS, HSPG2, HVCN1, ICA1, ICOS, IDO1, IER3, IFI30, IFI44L, IFI6, IFIT1, IFITM1, IFITM3, IFNG, IGFBP5, IGFBP6, IGFBP7, IKZF2, IL17A, IL1B, IL1RN, IL2RA, IL2RB, IL32, IL3RA, IL4I1, IL7R, IRF7, IRF8, ISG15, ISG20, ITGB2, ITM2A, ITM2C, KAZN, KIF26B, KIT, KLRB1, KLRC1, KLRC2, KLRD1, KLRF1, KLRG1, KLRK1, KRT86, LAG3, LAMP3, LAT, LDB2, LDHB, LEF1, LHFPL6, LOC102723407, LTC4S, LUM, LY6E, LYZ, MAGI1, MAST4, MATK, MCTP1, MEF2C, MFAP4, MGP, MMP2, MMP9, MS4A1, MS4A2, MT2A, MUSTN1, MX1, MX2, MYL9, NAMPT, NCR3, NKG7, NR2F2, NXN, OAS1, OASL, PASK, PBXIP1, PCDH9, PDCD1, PDZRN3, PECAM1, PHLDA1, PI16, PKP4, PLAAT4, PLAC8, PLAUR, PLCB1, PLD4, PLEKHA5, PLVAP, PPA1, PPP1R14B, PRF1, PRKG1, PSAP, PTGDS, PTPN13, PTPRG, PTPRM, PTPRS, RALGPS2, RARRES2, RBPJ, RGCC, RGS1, RGS5, RHEX, RNF19A, RNF213, RORA, RSAD2, RTKN2, RUNX2, S100A4, S100A8, S100A9, SAMD9L, SARAF, SDK1, SERPINF1, SERPING1, SFRP2, SKAP1, SLC18A2, SLC24A3, SLC4A10, SMIM14, SOD2, SOD3, SPARC, SPARCL1, SPINK2, SPOCK2, SPON2, SRGN, STAM, STAT1, TAGLN, TBC1D4, TC2N, TCF4, TCF7, TCL1A, TEX14, THADA, TIGIT, TIMP1, TIMP3, TNF, TNFAIP2, TNFAIP3, TNFRSF13B, TNFRSF18, TNFRSF4, TOX2, TPM1, TPM2, TPSAB1, TPSB2, TPSD1, TRIM22, TSHZ2, TXN, TYROBP, UGCG, VWA5A, VWF, XAF1, XCL1, XCL2, ZFAT, ZFP36L2, ZNF385D, ZNF683

Column: jci-135-193413-s145.xlsx-1D-Gene
Genes (8): CXCL9, IFNGR1, IFNGR2, IRF1, JAK1, JAK2, STAT1, TNFRSF1A

Column: jci-135-193413-s145.xlsx-S1B-Gene
Genes (9): CXCL10, CXCL9, IFNGR1, IFNGR2, IRF1, IRF8, JAK1, JAK2, STAT1

Column: jci-135-193413-s145.xlsx-S2E-I-Gene
Genes (6): IFNAR2, IL15, NOD2, RIPK2, TNFRSF25, TNFSF15

Column: jci-135-193413-s145.xlsx-S2M-O-Unnamed_0
Genes (397): ABCC3, ABCC4, ABRA, AIMP2, ALG12, ALOX5AP, ALPK2, AMIGO2, ANKZF1, ANXA2R, AREG, ARL6IP6, ARPC1A, ASB6, ATP5MG, ATP5PF, BATF3, BLMH, BRICD5, BTBD18, C14orf39, C15orf62, C18orf32, C1QA, C1QB, C1QC, C1QL3, C1orf35, C21orf91, C4orf46, CALCOCO2, CALM1, CAMK1, CARNS1, CASP8, CASR, CBX3, CBY2, CCDC124, CCDC158, CCDC167, CCDC186, CCDC88C, CCL22, CCL27, CCSAP, CD226, CD247, CD3D, CD3E, CDC23, CDC42EP3, CDCA4, CDCA7, CDS2, CENPP, CENPX, CHD3, CHEK1, CHMP5, CLDN15, CLSTN3, CLTB, CLTRN, CNEP1R1, CPOX, CPT1A, CSTF2T, CUZD1, CYP3A5, DAP3, DCBLD1, DCPH1, DCTN2, DCTN3, DDAH2, DDX3Y, DEPDC4, DEPDC7, DGAT2L6, DLL1, DNASE1, DNASE1L3, DTYMK, EBP, EFCAB10, EIF1AY, EMC7, EMC9, ENDOG, ENDOV, EPHA1, EPM2AIP1, EQTN, ERCC2, ERCC5, ERLIN1, ERMP1, EZHIP, F8, FADS2, FAH, FAM133B, FAM170B, FAM177A1, FAM220A, FAM24B, FBXL4, FDPS, FECH, FEM1C, FKBP14, FLNB, FSCN1, GABARAPL2, GCLM, GDI1, GIMAP1, GIMAP2, GIMAP4, GIMAP5, GIMAP7, GJA5, GJA9, GLI4, GLIPR1, GLS, GMCL1, GMFG, GMNN, GNRH2, GOLGA7, GOLGA7B, GOLGA8R, GPALPP1, GPKOW, GPR171, GPS1, GPS2, GRAP2, GRHL3, GRHPR, GRIN3B, GRM2, H2AZ2, H2BC21, H4C9, HARBI1, HCN2, HCN3, HELB, HERC1, HEXIM2, HIGD1A, HMGB2, HMGN5, HMSD, HNRNPA1L3, HNRNPH2, HPR, HPRT1, HTR7, IFITM1, IFITM2, IFT25, IFT88, IKZF2, IL6ST, IRF3, IRS1, ITK, ITM2A, ITM2B, JKAMP, KCNS1, KCTD2, KDM5D, KEAP1, KEL, KIAA1671, KIF15, KIR3DL1, KLF9, KRT5, KXD1, L1TD1, LAIR2, LAT, LCK, LIN37, LIN54, LMX1B, LPAR2, LRR1, LRRC36, LRRC4C, LZIC, MAEA, MAGOH, MAP3K21, MAT2A, MEIG1, MGAT4A, MKLN1, MMAA, MPZL1, MRGBP, MRPL17, MRPL33, MRPL47, MRPS18C, MSH3, MSMO1, MTRR, MYL12A, MYOCOS, NAA20, NBAS, NCOA7, NDC80, NDUFA12, NDUFAB1, NDUFB10, NEFL, NELFE, NEXN, NIBAN1, NKIRAS1, NLGN4Y, NLRP6, NPEPL1, NR1H3, NRBP1, NUFIP1, OCLN, OR2A1, OR3A2, OVCH1, OXSM, PAPOLG, PARP6, PARP8, PAX9, PCIF1, PCMT1, PDE3B, PDHA1, PDP1, PELO, PER1, PFKP, PGP, PHKG1, PIGP, PIK3R1, PJA1, PLEKHS1, PLET1, POLG, POTEM, POU3F1, PPP2R5C, PPP4R1, PRICKLE3, PRNP, PRPF8, PRRT3, PSMD9, PSMG1, PTPRC, PTTG1, PUS3, PVRIG, PXT1, PYURF, QTMAN, RAB33A, RASGRP1, RBIS, RETNLB, RETREG3, RGS1, RHOXF2, RIPK4, RIPOR3, RNF167, RNF34, RPL26L1, RPS4Y1, RPS9, RTCA, RTL5, RTN1, RUMY2, SALL4, SCAPER, SCML4, SDCBP2, SFR1, SFTPB, SFXN3, SGSH, SHLD2, SHPK, SLC1A7, SLC24A5, SLC25A16, SLC39A14, SLC66A3, SLC71A1, SLFN14, SLFN5, SMIM13, SNAI3, SPAG6, SPATA31G1, SRP19, SSBP4, STAT5B, STRC, STRN, STUB1, SURF6, SV2A, SYCE1, SYNE2, SYNGAP1, SYNGR1, SYNM, SYP, SYTL3, TAF6, TANC2, TBL3, TCF7, TDP1, TFPT, THAP4, THEM6, TIAM1, TIMMDC1, TINCR, TMA16, TMA7, TMC6, TMCO6, TMEM11, TMEM115, TMEM269, TMEM50A, TMEM69, TMPRSS13, TNFRSF9, TNNT2, TNRC6A, TRAPPC4, TRAT1, TRIM35, TRIM52, TRPV2, TSC22D3, TSEN15, TSKS, TTC13, TTC34, TXNDC9, UBALD1, UBASH3A, UBLCP1, UBXN4, UCHL3, UROC1, USP9Y, VAMP1, VAMP5, VDAC3, WDR41, WDR54, WDR74, WDSUB1, WRNIP1, XKR8, XKR9, YJU2B, YME1L1, ZC3H7B, ZC3HAV1, ZDHHC6, ZFY, ZGRF1, ZHX1, ZMPSTE24, ZNF142, ZNF391, ZNF558, ZNF668, ZSCAN9

Column: jci-135-193413-s145.xlsx-S3F-variable
Genes (15): CDH11, CHD4, CHI3L1, COL1A1, HSPA5, IL17A, MAP7D1, MMP10, MMP14, MMP2, MMP9, TGFB1, TNF, TWIST1, XBP1
